Paper: PMC11537114
Gene lists read by software from the paper's tables and supplementary files (Rummagene). Names were converted to human gene symbols, whatever the organism studied; row order is not kept.

Column: spectrum.01285-24-s0002.xlsx-Figure6-Ensembl_HS_ID
Genes (1551): AAAS AAK1 AAMP AAR2 AARS1 AATF ABCA1 ABCB8 ABCC5 ABCF1 ABCF3 ABHD14B ABHD3 ABI3 ABRAXAS1 ACAD9 ACADM ACAP1 ACAP2 ACBD5 ACBD6 ACD ACER3 ACO1 ACO2 ACP3 ACSF2 ACSL4 ACSS1 ACTMAP ACTN3 ACTR2 ACTR3 ACTR3B ACVR2A ADAM17 ADAM9 ADD3 ADI1 ADNP ADNP2 AFF1 AGFG2 AGK AGO3 AGO4 AGTPBP1 AHCTF1 AIFM1 AKAP10 AKAP11 AKAP13 AKR1A1 AKR1B1 AKR7A2 AKTIP ALCAM ALDH4A1 ALDOC ALG1 ALG13 ALG3 ALKBH6 ALYREF AMPD3 AMT ANGEL2 ANKDD1B ANKIB1 ANKRD13A ANKRD13C ANKRD26 ANKRD44 ANKRD49 ANXA6 AP1G2 AP1S2 AP2S1 AP4E1 AP4M1 AP5M1 APAF1 APBB1 APC APEX2 APH1B APOE APPL2 AQP9 ARFGEF1 ARFIP2 ARHGAP18 ARHGAP42 ARHGDIB ARID2 ARID4A ARID4B ARID5B ARIH1 ARK2N ARL2 ARL6IP4 ARL8B ARNT ARRDC3 ARRDC4 ASAP1 ASB7 ASH1L ASPH ASXL2 ATAD2B ATF5 ATF6 ATG101 ATG2B ATIC ATL3 ATM ATOSA ATP11A ATP11B ATP11C ATP13A3 ATP2B1 ATP2C1 ATP6V1F ATP7A ATP8B4 ATRIP ATRX ATXN1 ATXN1L ATXN7 AVL9 AZI2 AZIN1 B3GALNT1 B3GALNT2 BACH1 BACH2 BAG5 BAX BAZ1A BAZ2B BCAT1 BCAT2 BCS1L BDP1 BEND6 BICRAL BLTP1 BLTP3B BMAL1 BMP2K BNIP2 BOD1L1 BOP1 BPTF BRAF BRCA1 BRCC3 BRD10 BRD9 BROX BRWD1 BTBD3 BTBD7 BTBD8 BTF3L4 BTN3A1 BUD23 C12orf43 C2CD5 C2orf68 C5orf22 C6orf62 C8orf33 C9orf152 CA11 CACUL1 CAD CALML6 CALR CAMKK2 CAPZA1 CARD6 CARS2 CASP3 CASP8 CASP8AP2 CBL CCAR2 CCDC125 CCDC126 CCDC127 CCDC18 CCDC186 CCDC9 CCDC93 CCL19 CCL5 CCNG2 CCNL1 CCNT1 CCNT2 CCP110 CCPG1 CCR2 CCT7 CD226 CD3E CD4 CD46 CD58 CD99L2 CDC14A CDC37 CDC40 CDC42 CDC50A CDH26 CDK19 CDK4 CDK5 CDK5R1 CDK5RAP2 CDK5RAP3 CDKN2AIP CDPF1 CDS2 CDV3 CELF1 CENPB CENPE CENPT CEP120 CEP131 CEP135 CEP170 CEP19 CEP20 CEP350 CEP85L CEPT1 CERT1 CFAP97 CFL1 CFLAR CHCHD10 CHD1 CHD7 CHD9 CHMP2B CHP1 CHPF CHST12 CHSY1 CIAO3 CIMAP3 CIP2A CIPC CKLF-CMTM1 CLASP1 CLCN4 CLEC12A CLEC4A CLHC1 CLIP1 CLK1 CLK4 CLP1 CLPB CLPP CLSTN1 CLSTN3 CLYBL CMA1 CMTM1 CMTM6 CNOT12 CNOT6 CNOT8 CNR2 CNST CNTROB COASY COG1 COG3 COG7 COL6A2 COMMD4 COMT COPS6 COQ4 CPD CPEB4 CPED1 CPQ CREB3 CREB5 CREBRF CRELD1 CRLF3 CSGALNACT2 CSNK1A1 CSRP1 CSTPP1 CTNNB1 CTNNBL1 CTSF CTSS CTSW CUL3 CUL4B CX3CR1 CXCL8 CXorf38 CYB5R3 CYBRD1 CYC1 CYP27A1 CYRIB DAAM1 DAPP1 DAW1 DBT DCAF16 DCAF4 DCLRE1C DCP1B DCP2 DCPS DCTN3 DCTN4 DCUN1D3 DCXR DDI2 DDRGK1 DDX17 DDX24 DDX27 DDX39A DDX3X DDX41 DDX49 DDX5 DDX56 DDX6 DENND5A DENND6A DHCR24 DHCR7 DHPS DHRS1 DHX37 DIP2A DIP2B DIRAS2 DIS3L2 DLG1 DMAP1 DMXL1 DMXL2 DNAAF8 DNAJB4 DNAJC11 DNAJC18 DNAJC4 DNPEP DOCK11 DOCK4 DOCK5 DOLPP1 DPAGT1 DPM2 DPP3 DPYSL4 DRAM1 DRG2 DSTYK DTNB DTNBP1 DUS1L DUSP18 DVL2 DYNC1LI2 DYNLL2 DYRK1A E2F3 ECHS1 ECM1 EDEM1 EDEM3 EEFSEC EFNB1 EFR3A EGLN1 EHMT2 EIF2AK3 EIF2B4 EIF3B EIF4EBP2 EIF4G2 EIF5 ELAC2 ELF1 ELF2 ELK3 ELL2 ELOVL5 EMB EMILIN1 EML2 EMP3 ENAM ENG EPC1 EPC2 EPS15 ERBB3 ERBIN ERCC6 ERG28 ERGIC3 ERI3 ERN1 ERO1B ESYT1 ETHE1 EVI2B EVI5 EXOC6 EXOC7 EXOC8 EXOSC10 F12 FAH FAIM2 FAM111A FAM120AOS FAM120C FAM135A FAM217B FAM234A FAM50A FAM8A1 FAM91A1 FANCD2 FAR1 FARSA FASTK FBL FBXL17 FBXL20 FBXL6 FBXO11 FBXO28 FBXO38 FBXW7 FBXW8 FCAR FCHO2 FDXR FEM1B FEM1C FGD4 FGL2 FIBP FIZ1 FLI1 FMR1 FNBP1L FNDC3A FNDC3B FNIP2 FOXJ3 FOXN3 FOXO3 FPGS FSD1 FTSJ1 FTSJ3 FUS FYB1 G6PC3 GAB3 GABPB1 GALC GALM GALNT1 GALNT11 GALNT3 GALNT7 GAR1 GATAD1 GCDH GCLM GDAP2 GEMIN8 GET3 GFUS GHDC GIT1 GMPPA GNA13 GNAQ GNL1 GNPAT GNPTAB GOLGA3 GOLPH3 GOT2 GPANK1 GPAT3 GPATCH4 GPCPD1 GPD2 GPR137B GPR180 GPR65 GPRIN3 GPS1 GPS2 GRWD1 GSAP GSS GSTM2 GTF2E1 GTF3C3 GTF3C5 GTPBP8 GUCY2C GXYLT1 GZF1 GZMB H4C15 HACD2 HACD4 HAS3 HBS1L HDAC10 HDAC6 HDGFL2 HEATR5A HECA HECTD1 HECTD3 HECTD4 HELB HELQ HELZ HERC4 HGH1 HIF1A HIGD2A HINFP HINT3 HIRIP3 HIVEP1 HK2 HLA-F HMBOX1 HMGCR HP1BP3 HS2ST1 HS3ST3B1 HSD17B10 HSPA13 HYCC1 HYCC2 HYI IDH1 IDH2 IDH3B IDH3G IDO2 IFNAR1 IFNGR1 IFNLR1 IGF2BP3 IKBIP IKZF3 IL12RB1 IL18R1 IL1R1 IL2RB IL33R IMMT IMPDH2 INO80C INTS11 INTS5 INTS6 INTS9 IPMK IPO13 IPO8 IQGAP2 IRAK3 IRAK4 IREB2 IRS2 ISYNA1 ITCH ITGB7 ITPA ITPKC ITPRID2 ITSN2 IVNS1ABP JAK2 JAKMIP1 JARID2 JAZF1 JMJD1C JMJD8 KANSL1L KARS1 KAT2B KAT6A KAT8 KATNBL1 KBTBD7 KBTBD8 KCNE3 KCNJ2 KCTD12 KCTD18 KCTD20 KDM1B KDM6A KDM7A KDM8 KHDC4 KIF13A KIF13B KIF17 KIF1B KIF22 KIF3A KIN KIT KLF6 KLHL12 KLHL2 KLHL28 KLHL42 KLHL8 KLHL9 KMT2C KMT2D KMT2E KPNA1 KPNA4 LAG3 LAIR1 LAMP2 LARP4 LAS1L LATS1 LBR LCK LCOR LDOC1 LEMD3 LENG1 LHFPL2 LHPP LIN52 LIN54 LIN9 LMBRD1 LMLN LNPEP LNX2 LOC728743 LONRF1 LONRF3 LPGAT1 LPP LRRC20 LRRFIP1 LRRK2 LSM4 LTN1 LY96 LYNX1-SLURP2 LYPLAL1 LYRM7 LYST MAD2L2 MADD MAFG MAGED1 MAGED2 MAGT1 MAML1 MAML2 MAN1A2 MANBA MANEA MAP3K1 MAP3K2 MAP3K5 MAP3K6 MAP3K7 MAP4K1 MAP4K3 MAP7D3 MAPK1 MAPK12 MAPK14 MAPK8 MARCHF6 MARCHF7 MBNL2 MBTD1 MCM5 MCM7 MCRS1 MCTP1 MCTP2 MCU MDH2 MDM4 MDN1 MED13 MED23 MED28 MEGF9 MEX3C MFN1 MFSD1 MFSD8 MGA MGAT4A MGAT5 MGME1 MGMT MIER1 MKLN1 MLF2 MON2 MORC2 MORC3 MOSPD2 MPND MPZL2 MRM3 MRNIP MRPL14 MRPL3 MRPL37 MRPL54 MRPS2 MRPS25 MRPS5 MRPS9 MRS2 MSL1 MSL2 MTA2 MTDH MTF1 MTM1 MTMR1 MTMR10 MTMR6 MTX1 MYG1 MYH3 MYLIP MYO1E MYSM1 N4BP2L1 NAA16 NABP1 NAGA NAMPT NAPG NAXE NBAS NCDN NCOA2 NCOA4 NCR3 NDFIP2 NDUFA10 NDUFAF3 NDUFB10 NDUFS8 NECAP1 NEK7 NELFCD NELFE NF1 NFAT5 NHP2 NIBAN1 NIN NIPBL NIPSNAP1 NKAPD1 NKG7 NKTR NOB1 NOC2L NOC4L NOP2 NOP56 NPRL2 NPTN NR1D2 NR1H3 NR2C1 NR2C2 NR3C1 NRBP1 NSDHL NSUN5 NT5C2 NUBP1 NUCLEOLIN NUDC NUDT1 NUFIP2 NUP58 NUP93 ODAD3 OGA OGFRL1 OGT OLR1 OSBPL11 OSBPL7 OSGEP OSGIN2 OSTM1 OTULIN OXR1 P4HA1 PAG1 PALS1 PAN3 PANK3 PAPOLA PAPOLG PARP8 PARVB PBRM1 PCDH1 PCED1B PCF11 PCGF5 PCMTD2 PCNX4 PCOLCE PCSK7 PCYT2 PDCD11 PDCL PDE3B PDE8A PDK4 PDPR PDS5B PDZD8 PELI1 PELP1 PEPD PEX13 PGAP3 PGM2 PGM2L1 PHACTR1 PHACTR2 PHACTR4 PHC3 PHF2 PHF20L1 PHGDH PHIP PHLPP2 PHTF1 PIAS1 PIBF1 PICALM PIGT PIGX PIK3AP1 PIK3CB PIK3CG PIK3R1 PIKFYVE PINX1 PJA2 PKN2 PLA2G4A PLCL1 PLCL2 PLEKHA2 PLSCR3 PLVAP PLXNC1 PMPCA PNKD PNPO PNRC2 POFUT4 POLD2 POLDIP2 POLI POLK POLR1G POLR2I POLR3H POLRMT PORCN PPFIA1 PPIB PPM1E PPM1G PPM1H PPP1R12A PPP1R12B PPP1R15B PPP1R3B PPP2R1A PPP2R5A PPP2R5E PPP3CA PPP4R1 PPT1 PQBP1 PRDM10 PRDM2 PREP PREPL PRF1 PRIMPOL PRKAB2 PRKAR1A PRMT1 PRMT5 PRPF19 PRPF40B PRPF6 PRR14L PRR29 PRR5L PRUNE1 PRXL2C PSENEN PSMA5 PSMB2 PSMC3 PSMC4 PSMC5 PSMD2 PSMD3 PSME4 PSMG3 PSPC1 PTAR1 PTGER4 PTK7 PTPN12 PTPN7 PTPRC PTPRJ PTTG1IP PUF60 PUM1 PUS10 PXK PYROXD1 QKI QSER1 QTMAN QTRT1 RAB12 RAB18 RAB22A RAB6A RAB8B RABGAP1L RABGGTA RAD21 RAD23A RAD9A RALGAPA2 RALGPS1 RANBP1 RANBP9 RANGRF RAPGEF2 RASA2 RASA3 RASAL3 RASSF3 RASSF7 RB1CC1 RBFA RBL2 RBM12B RBM19 RBM33 RBM46 RBM47 RBMS1 RBSN RC3H1 RC3H2 RCBTB2 RCC1L RCOR1 RCOR3 RECQL5 REEP5 REL RELB RELCH RELL1 RESF1 REST RFFL RFX3 RFXANK RHBDD2 RHOQ RIBC1 RIC1 RICTOR RIF1 RING1 RIT1 RLF RLIM RMND5A RNASEL RNF111 RNF13 RNF14 RNF141 RNF144B RNF145 RNF169 RNF170 RNF181 RNF19A RNF2 RNF24 RNF25 RNF7 RO60 ROCK1 ROCK2 ROM1 RORA RP2 RPN2 RPRD1A RPUSD2 RPUSD3 RRAGD RRAS RRM2B RRP1 RRP7A RRP9 RSBN1L RSPRY1 RTKN2 RTN4 RUNX2 RUNX3 RUSC1 RUSF1 RUVBL1 RUVBL2 RYK SAE1 SAMD8 SAMD9 SAMD9L SAMM50 SAMSN1 SAMTOR SAP30BP SAP30L SARAF SARS1 SBF2 SBNO1 SC5D SCAF11 SCAMP3 SCARB2 SCRN2 SCYL2 SCYL3 SDCCAG8 SDE2 SDR39U1 SEC13 SEC22B SEC23A SEC24B SEC31A SEC61A1 SECISBP2L SEL1L SENP2 SENP7 SERAC1 SERINC1 SERPINB6 SESN3 SETD5 SETD7 SETX SF3B1 SF3B2 SF3B3 SF3B4 SGF29 SGMS1 SGMS2 SGPL1 SGTB SH2D2A SH2D3A SH3GLB2 SHCBP1 SHMT2 SHOC2 SIAH1 SIGMAR1 SIL1 SIRPG SIRT1 SIRT6 SIT1 SKAP1 SKAP2 SKIC3 SKIL SLA SLAIN2 SLC10A3 SLC12A6 SLC16A11 SLC16A6 SLC22A15 SLC23A2 SLC25A24 SLC25A27 SLC25A37 SLC25A40 SLC25A51 SLC26A2 SLC27A5 SLC2A4RG SLC30A6 SLC30A7 SLC35A5 SLC35F5 SLC35H1 SLC36A4 SLC37A3 SLC37A4 SLC38A1 SLC38A5 SLC3A2 SLC44A2 SLC4A7 SLC6A6 SLC71A2 SLCO2B1 SLCO4C1 SLK SLMAP SMAD4 SMARCA5 SMARCAL1 SMARCB1 SMCHD1 SMG1 SMG9 SMNDC1 SMURF2 SMYD4 SMYD5 SNAP23 SNAP47 SNRK SNRNP35 SNRNP48 SNRPA SNRPB SNRPN SNX13 SNX27 SOAT1 SOCS5 SON SORBS3 SOS2 SP1 SP3 SPAG1 SPAG9 SPAST SPDL1 SPIN1 SPOPL SPTAN1 SPTY2D1 SRP68 SRSF10 SRSF11 SSH1 SSH2 SSRP1 ST3GAL6 ST7L ST8SIA4 STAG1 STAG2 STARD10 STEAP4 STIM2 STK17B STK26 STK35 STK38L STK4 STRN STRN3 STX3 STX4 STX5 STXBP5 SUCO SV2A SWT1 SYMPK SYNJ1 TAB1 TAB2 TAB3 TACC1 TAF1 TAF6 TANK TAOK1 TAPBPL TARBP1 TARS2 TBC1D10B TBC1D14 TBC1D23 TBC1D8 TBCB TBCD TBK1 TBL1X TBL1XR1 TBX21 TCEANC2 TCOF1 TCP11L1 TECPR2 TECR TET2 TET3 TFIP11 TFPT TGFA TGFBR1 TGFBR2 THAP4 THEM5 THOC6 THY1 TIA1 TIGD7 TIMM44 TLR1 TLR4 TLR6 TLR8 TM6SF1 TM7SF3 TM9SF4 TMBIM4 TMED7-TICAM2 TMEM139 TMEM147 TMEM154 TMEM164 TMEM170B TMEM185B TMEM192 TMEM229B TMEM260 TMEM33 TMEM38B TMEM65 TMEM71 TMEM87A TMEM9 TMF1 TMPO TMPRSS13 TNFAIP6 TNFSF13B TNFSF8 TNKS TNKS2 TNPO1 TOMM40 TOR1AIP1 TOR1AIP2 TP53 TP53INP1 TRAF2 TRAF3IP2 TRAK1 TRAP1 TRAPPC1 TRAPPC11 TRAPPC6B TRAPPC8 TRIM22 TRIM23 TRIM24 TRIM28 TRIM3 TRIM33 TRIM52 TRIO TRIP10 TRIP11 TRMT1 TRPT1 TRPV2 TRUB2 TSC1 TSC22D2 TSEN54 TTBK2 TTC13 TTC39B TTI1 TUBA1A TUBB TUBG1 TUFM TUT7 TWF1 TXN2 TXNDC16 TXNRD1 TXNRD2 TYW5 UBA6 UBA7 UBASH3A UBE2D3 UBE2H UBE3A UBE4A UBOX5 UBR1 UBR2 UBR3 UBR5 UBXN2A UBXN2B UBXN7 UCP2 UGCG UGDH UGGT1 UHMK1 UHRF2 UIMC1 ULBP3 UNC45A URGCP URM1 UROD USF3 USP1 USP11 USP15 USP22 USP24 USP34 USP37 USP44 USP45 USP46 USP5 USP8 USPL1 UTP14C UTP4 UTY VARS1 VARS2 VCPIP1 VEGFA VEZF1 VPS11 VPS13B VPS13D VPS35L VPS36 VPS4B VRK2 WAC WAPL WASL WDFY3 WDR20 WDR25 WDR26 WDR37 WDR44 WDR46 WDR54 WDR5B WDR6 WDR74 WDSUB1 WIPI1 WSB1 WTAP WWC2 WWP1 XIAP XPR1 XRCC1 XRCC6 XRN1 XYLT1 YEATS2 YIF1A YOD1 YPEL2 YTHDF3 YY1 ZBED4 ZBP1 ZBTB11 ZBTB18 ZBTB34 ZBTB40 ZBTB41 ZBTB44 ZBTB49 ZBTB9 ZC2HC1A ZC3H13 ZC3H6 ZC3H7A ZC3HAV1 ZCCHC8 ZDHHC17 ZDHHC20 ZDHHC7 ZEB1 ZEB2 ZFAND2B ZFC3H1 ZFP30 ZFP37 ZFR ZFX ZFY ZFYVE16 ZHX3 ZMYM1 ZMYM2 ZMYM5 ZMYND12 ZMYND8 ZNF106 ZNF107 ZNF12 ZNF148 ZNF160 ZNF169 ZNF182 ZNF200 ZNF217 ZNF224 ZNF236 ZNF24 ZNF273 ZNF28 ZNF281 ZNF292 ZNF322 ZNF333 ZNF33A ZNF33B ZNF354A ZNF37A ZNF397 ZNF43 ZNF440 ZNF451 ZNF471 ZNF506 ZNF507 ZNF518A ZNF551 ZNF552 ZNF557 ZNF559 ZNF577 ZNF579 ZNF585A ZNF589 ZNF606 ZNF613 ZNF614 ZNF621 ZNF641 ZNF655 ZNF668 ZNF699 ZNF703 ZNF75D ZNF770 ZNF777 ZNF784 ZNF81 ZNF816 ZNF83 ZNF836 ZNF841 ZRANB1 ZSCAN12 ZSWIM6 ZYG11B ZZEF1

Column: spectrum.01285-24-s0002.xlsx-Figure6-HS_SYMBOL_ID
Genes (1554): AAAS AAK1 AAMP AAR2 AARS1 AATF ABCA1 ABCB8 ABCC5 ABCF1 ABCF3 ABHD14B ABHD3 ABI3 ABRAXAS1 ACAD9 ACADM ACAP1 ACAP2 ACBD5 ACBD6 ACD ACER3 ACO1 ACO2 ACP3 ACSF2 ACSL4 ACSS1 ACTMAP ACTN3 ACTR2 ACTR3 ACTR3B ACVR2A ADAM17 ADAM9 ADD3 ADI1 ADNP ADNP2 AFF1 AGFG2 AGK AGO3 AGO4 AGTPBP1 AHCTF1 AIFM1 AKAP10 AKAP11 AKAP13 AKR1A1 AKR1B1 AKR7A2 AKTIP ALCAM ALDH4A1 ALDOC ALG1 ALG13 ALG3 ALKBH6 ALYREF AMPD3 AMT ANGEL2 ANKDD1B ANKIB1 ANKRD13A ANKRD13C ANKRD26 ANKRD44 ANKRD49 ANXA6 AP1G2 AP1S2 AP2S1 AP4E1 AP4M1 AP5M1 APAF1 APBB1 APC APEX2 APH1B APOE APPL2 AQP9 ARFGEF1 ARFIP2 ARHGAP18 ARHGAP42 ARHGDIB ARID2 ARID4A ARID4B ARID5B ARIH1 ARK2N ARL2 ARL6IP4 ARL8B ARNT ARRDC3 ARRDC4 ASAP1 ASB7 ASH1L ASPH ASXL2 ATAD2B ATF5 ATF6 ATG101 ATG2B ATIC ATL3 ATM ATOSA ATP11A ATP11B ATP11C ATP13A3 ATP2B1 ATP2C1 ATP6V1F ATP7A ATP8B4 ATRIP ATRX ATXN1 ATXN1L ATXN7 AVL9 AZI2 AZIN1 B3GALNT1 B3GALNT2 BACH1 BACH2 BAG5 BAX BAZ1A BAZ2B BCAT1 BCAT2 BCS1L BDP1 BEND6 BICRAL BLTP1 BLTP3B BMAL1 BMP2K BNIP2 BOD1L1 BOP1 BPTF BRAF BRCA1 BRCC3 BRD10 BRD9 BROX BRWD1 BTBD3 BTBD7 BTBD8 BTF3L4 BTN3A1 BUD23 C12orf43 C2CD5 C2orf68 C5orf22 C6orf62 C8orf33 C9orf152 CA11 CACUL1 CAD CALML6 CALR CAMKK2 CAPZA1 CARD6 CARS2 CASP3 CASP8 CASP8AP2 CBL CCAR2 CCDC125 CCDC126 CCDC127 CCDC18 CCDC186 CCDC9 CCDC93 CCL19 CCL5 CCNG2 CCNL1 CCNT1 CCNT2 CCP110 CCPG1 CCR2 CCT7 CD226 CD3E CD4 CD46 CD58 CD99L2 CDC14A CDC37 CDC40 CDC42 CDC50A CDH26 CDK19 CDK4 CDK5 CDK5R1 CDK5RAP2 CDK5RAP3 CDKN2AIP CDPF1 CDS2 CDV3 CELF1 CENPB CENPE CENPT CEP120 CEP131 CEP135 CEP170 CEP19 CEP20 CEP350 CEP85L CEPT1 CERT1 CFAP97 CFL1 CFLAR CHCHD10 CHD1 CHD7 CHD9 CHMP2B CHP1 CHPF CHST12 CHSY1 CIAO3 CIMAP3 CIP2A CIPC CKLF-CMTM1 CLASP1 CLCN4 CLEC12A CLEC4A CLHC1 CLIP1 CLK1 CLK4 CLP1 CLPB CLPP CLSTN1 CLSTN3 CLYBL CMA1 CMTM1 CMTM6 CNOT12 CNOT6 CNOT8 CNR2 CNST CNTROB COASY COG1 COG3 COG7 COL6A2 COMMD4 COMT COPS6 COQ4 CPD CPEB4 CPED1 CPQ CREB3 CREB5 CREBRF CRELD1 CRLF3 CSGALNACT2 CSNK1A1 CSRP1 CSTPP1 CTNNB1 CTNNBL1 CTSF CTSS CTSW CUL3 CUL4B CX3CR1 CXCL8 CXorf38 CYB5R3 CYBRD1 CYC1 CYP27A1 CYRIB DAAM1 DAPP1 DAW1 DBT DCAF16 DCAF4 DCLRE1C DCP1B DCP2 DCPS DCTN3 DCTN4 DCUN1D3 DCXR DDI2 DDRGK1 DDX17 DDX24 DDX27 DDX39A DDX3X DDX41 DDX49 DDX5 DDX56 DDX6 DENND5A DENND6A DHCR24 DHCR7 DHPS DHRS1 DHX37 DIP2A DIP2B DIRAS2 DIS3L2 DLG1 DMAP1 DMXL1 DMXL2 DNAAF8 DNAJB4 DNAJC11 DNAJC18 DNAJC4 DNPEP DOCK11 DOCK4 DOCK5 DOLPP1 DPAGT1 DPM2 DPP3 DPYSL4 DRAM1 DRG2 DSTYK DTNB DTNBP1 DUS1L DUSP18 DVL2 DYNC1LI2 DYNLL2 DYRK1A E2F3 ECHS1 ECM1 EDEM1 EDEM3 EEFSEC EFNB1 EFR3A EGLN1 EHMT2 EIF2AK3 EIF2B4 EIF3B EIF4EBP2 EIF4G2 EIF5 ELAC2 ELF1 ELF2 ELK3 ELL2 ELOVL5 EMB EMILIN1 EML2 EMP3 ENAM ENG EPC1 EPC2 EPS15 ERBB3 ERBIN ERCC6 ERG28 ERGIC3 ERI3 ERN1 ERO1B ESYT1 ETHE1 EVI2B EVI5 EXOC6 EXOC7 EXOC8 EXOSC10 F12 FAH FAIM2 FAM111A FAM120AOS FAM120C FAM135A FAM217B FAM234A FAM50A FAM8A1 FAM91A1 FANCD2 FAR1 FARSA FASTK FBL FBXL17 FBXL20 FBXL6 FBXO11 FBXO28 FBXO38 FBXW7 FBXW8 FCAR FCHO2 FDXR FEM1B FEM1C FGD4 FGL2 FIBP FIZ1 FLI1 FMR1 FNBP1L FNDC3A FNDC3B FNIP2 FOXJ3 FOXN3 FOXO3 FPGS FSD1 FTSJ1 FTSJ3 FUS FYB1 G6PC3 GAB3 GABPB1 GALC GALM GALNT1 GALNT11 GALNT3 GALNT7 GAR1 GATAD1 GCDH GCLM GDAP2 GEMIN8 GET3 GFUS GHDC GIT1 GMPPA GNA13 GNAQ GNL1 GNPAT GNPTAB GOLGA3 GOLPH3 GOT2 GPANK1 GPAT3 GPATCH4 GPCPD1 GPD2 GPR137B GPR180 GPR65 GPRIN3 GPS1 GPS2 GRWD1 GSAP GSS GSTM2 GTF2E1 GTF3C3 GTF3C5 GTPBP8 GUCY2C GXYLT1 GZF1 GZMB H4C15 HACD2 HACD4 HAS3 HBS1L HDAC10 HDAC6 HDGFL2 HEATR5A HECA HECTD1 HECTD3 HECTD4 HELB HELQ HELZ HERC4 HGH1 HIF1A HIGD2A HINFP HINT3 HIRIP3 HIVEP1 HK2 HLA-F HMBOX1 HMGCR HP1BP3 HS2ST1 HS3ST3B1 HSD17B10 HSPA13 HYCC1 HYCC2 HYI IDH1 IDH2 IDH3B IDH3G IDO2 IFNAR1 IFNGR1 IFNLR1 IGF2BP3 IKBIP IKZF3 IL12RB1 IL18R1 IL1R1 IL2RB IL33R IMMT IMPDH2 INO80C INTS11 INTS5 INTS6 INTS9 IPMK IPO13 IPO8 IQGAP2 IRAK3 IRAK4 IREB2 IRS2 ISYNA1 ITCH ITGB7 ITPA ITPKC ITPRID2 ITSN2 IVNS1ABP JAK2 JAKMIP1 JARID2 JAZF1 JMJD1C JMJD8 KANSL1L KARS1 KAT2B KAT6A KAT8 KATNBL1 KBTBD7 KBTBD8 KCNE3 KCNJ2 KCTD12 KCTD18 KCTD20 KDM1B KDM6A KDM7A KDM8 KHDC4 KIF13A KIF13B KIF17 KIF1B KIF22 KIF3A KIN KIT KLF6 KLHL12 KLHL2 KLHL28 KLHL42 KLHL8 KLHL9 KMT2C KMT2D KMT2E KPNA1 KPNA4 LAG3 LAIR1 LAMP2 LARP4 LAS1L LATS1 LBR LCK LCOR LDOC1 LEMD3 LENG1 LHFPL2 LHPP LIN52 LIN54 LIN9 LMBRD1 LMLN LNPEP LNX2 LONRF1 LONRF3 LPGAT1 LPP LRRC20 LRRFIP1 LRRK2 LSM4 LTN1 LY96 LYNX1-SLURP2 LYPLAL1 LYRM7 LYST MAD2L2 MADD MAFG MAGED1 MAGED2 MAGT1 MAML1 MAML2 MAN1A2 MANBA MANEA MAP3K1 MAP3K2 MAP3K5 MAP3K6 MAP3K7 MAP4K1 MAP4K3 MAP7D3 MAPK1 MAPK12 MAPK14 MAPK8 MARCHF6 MARCHF7 MBNL2 MBTD1 MCM5 MCM7 MCRS1 MCTP1 MCTP2 MCU MDH2 MDM4 MDN1 MED13 MED23 MED28 MEGF9 MEX3C MFN1 MFSD1 MFSD8 MGA MGAT4A MGAT5 MGME1 MGMT MIER1 MKLN1 MLF2 MON2 MORC2 MORC3 MOSPD2 MPND MPZL2 MRM3 MRNIP MRPL14 MRPL3 MRPL37 MRPL54 MRPS2 MRPS25 MRPS5 MRPS9 MRS2 MSL1 MSL2 MT-CO1 MT-CO2 MT-CO3 MTA2 MTDH MTF1 MTM1 MTMR1 MTMR10 MTMR6 MTX1 MYG1 MYH3 MYLIP MYO1E MYSM1 N4BP2L1 NAA16 NABP1 NAGA NAMPT NAPG NAXE NBAS NCDN NCOA2 NCOA4 NCOR2 NCR3 NDFIP2 NDUFA10 NDUFAF3 NDUFB10 NDUFS8 NECAP1 NEK7 NELFCD NELFE NF1 NFAT5 NHP2 NIBAN1 NIN NIPBL NIPSNAP1 NKAPD1 NKG7 NKTR NOB1 NOC2L NOC4L NOP2 NOP56 NPRL2 NPTN NR1D2 NR1H3 NR2C1 NR2C2 NR3C1 NRBP1 NSDHL NSUN5 NT5C2 NUBP1 NUCLEOLIN NUDC NUDT1 NUFIP2 NUP58 NUP93 ODAD3 OGA OGFRL1 OGT OLR1 OSBPL11 OSBPL7 OSGEP OSGIN2 OSTM1 OTULIN OXR1 P4HA1 PAG1 PALS1 PAN3 PANK3 PAPOLA PAPOLG PARP8 PARVB PBRM1 PCDH1 PCED1B PCF11 PCGF5 PCMTD2 PCNX4 PCOLCE PCSK7 PCYT2 PDCD11 PDCL PDE3B PDE8A PDK4 PDPR PDS5B PDZD8 PELI1 PELP1 PEPD PEX13 PGAP3 PGM2 PGM2L1 PHACTR1 PHACTR2 PHACTR4 PHC3 PHF2 PHF20L1 PHGDH PHIP PHLPP2 PHTF1 PIAS1 PIBF1 PICALM PIGT PIGX PIK3AP1 PIK3CB PIK3CG PIK3R1 PIKFYVE PINX1 PJA2 PKN2 PLA2G4A PLCL1 PLCL2 PLEKHA2 PLSCR3 PLVAP PLXNC1 PMPCA PNKD PNPO PNRC2 POFUT4 POLD2 POLDIP2 POLI POLK POLR1G POLR2I POLR3H POLRMT PORCN PPFIA1 PPIB PPM1E PPM1G PPM1H PPP1R12A PPP1R12B PPP1R15B PPP1R3B PPP2R1A PPP2R5A PPP2R5E PPP3CA PPP4R1 PPT1 PQBP1 PRDM10 PRDM2 PREP PREPL PRF1 PRIMPOL PRKAB2 PRKAR1A PRMT1 PRMT5 PRPF19 PRPF40B PRPF6 PRR14L PRR29 PRR5L PRUNE1 PRXL2C PSENEN PSMA5 PSMB2 PSMC3 PSMC4 PSMC5 PSMD2 PSMD3 PSME4 PSMG3 PSPC1 PTAR1 PTGER4 PTK7 PTPN12 PTPN7 PTPRC PTPRJ PTTG1IP PUF60 PUM1 PUS10 PXK PYROXD1 QKI QSER1 QTMAN QTRT1 RAB12 RAB18 RAB22A RAB6A RAB8B RABGAP1L RABGGTA RAD21 RAD23A RAD9A RALGAPA2 RALGPS1 RANBP1 RANBP9 RANGRF RAPGEF2 RASA2 RASA3 RASAL3 RASSF3 RASSF7 RB1CC1 RBFA RBL2 RBM12B RBM19 RBM33 RBM46 RBM47 RBMS1 RBSN RC3H1 RC3H2 RCBTB2 RCC1L RCOR1 RCOR3 RECQL5 REEP5 REL RELB RELCH RELL1 RESF1 REST RFFL RFX3 RFXANK RHBDD2 RHOQ RIBC1 RIC1 RICTOR RIF1 RING1 RIT1 RLF RLIM RMND5A RNASEL RNF111 RNF13 RNF14 RNF141 RNF144B RNF145 RNF169 RNF170 RNF181 RNF19A RNF2 RNF24 RNF25 RNF7 RO60 ROCK1 ROCK2 ROM1 RORA RP2 RPN2 RPRD1A RPUSD2 RPUSD3 RRAGD RRAS RRM2B RRP1 RRP7A RRP9 RSBN1L RSPRY1 RTKN2 RTN4 RUNX2 RUNX3 RUSC1 RUSF1 RUVBL1 RUVBL2 RYK SAE1 SAMD8 SAMD9 SAMD9L SAMM50 SAMSN1 SAMTOR SAP30BP SAP30L SARAF SARS1 SBF2 SBNO1 SC5D SCAF11 SCAMP3 SCARB2 SCRN2 SCYL2 SCYL3 SDCCAG8 SDE2 SDR39U1 SEC13 SEC22B SEC23A SEC24B SEC31A SEC61A1 SECISBP2L SEL1L SENP2 SENP7 SERAC1 SERINC1 SERPINB6 SESN3 SETD5 SETD7 SETX SF3B1 SF3B2 SF3B3 SF3B4 SGF29 SGMS1 SGMS2 SGPL1 SGTB SH2D2A SH2D3A SH3GLB2 SHCBP1 SHMT2 SHOC2 SIAH1 SIGMAR1 SIL1 SIRPG SIRT1 SIRT6 SIT1 SKAP1 SKAP2 SKIC3 SKIL SLA SLAIN2 SLC10A3 SLC12A6 SLC16A11 SLC16A6 SLC22A15 SLC23A2 SLC25A24 SLC25A27 SLC25A37 SLC25A40 SLC25A51 SLC26A2 SLC27A5 SLC2A4RG SLC30A6 SLC30A7 SLC35A5 SLC35F5 SLC35H1 SLC36A4 SLC37A3 SLC37A4 SLC38A1 SLC38A5 SLC3A2 SLC44A2 SLC4A7 SLC6A6 SLC71A2 SLCO2B1 SLCO4C1 SLK SLMAP SMAD4 SMARCA5 SMARCAL1 SMARCB1 SMCHD1 SMG1 SMG9 SMNDC1 SMURF2 SMYD4 SMYD5 SNAP23 SNAP47 SNRK SNRNP35 SNRNP48 SNRPA SNRPB SNRPN SNX13 SNX27 SOAT1 SOCS5 SON SORBS3 SOS2 SP1 SP3 SPAG1 SPAG9 SPAST SPDL1 SPIN1 SPOPL SPTAN1 SPTY2D1 SRP68 SRSF10 SRSF11 SSH1 SSH2 SSRP1 ST3GAL6 ST7L ST8SIA4 STAG1 STAG2 STARD10 STEAP4 STIM2 STK17B STK26 STK35 STK38L STK4 STRN STRN3 STX3 STX4 STX5 STXBP5 SUCO SV2A SWT1 SYMPK SYNJ1 TAB1 TAB2 TAB3 TACC1 TAF1 TAF6 TANK TAOK1 TAPBPL TARBP1 TARS2 TBC1D10B TBC1D14 TBC1D23 TBC1D8 TBCB TBCD TBK1 TBL1X TBL1XR1 TBX21 TCEANC2 TCOF1 TCP11L1 TECPR2 TECR TET2 TET3 TFIP11 TFPT TGFA TGFBR1 TGFBR2 THAP4 THEM5 THOC6 THY1 TIA1 TIGD7 TIMM44 TLR1 TLR4 TLR6 TLR8 TM6SF1 TM7SF3 TM9SF4 TMBIM4 TMED7-TICAM2 TMEM139 TMEM147 TMEM154 TMEM164 TMEM170B TMEM185B TMEM192 TMEM229B TMEM260 TMEM33 TMEM38B TMEM65 TMEM71 TMEM87A TMEM9 TMF1 TMPO TMPRSS13 TNFAIP6 TNFSF13B TNFSF8 TNKS TNKS2 TNPO1 TOMM40 TOR1AIP1 TOR1AIP2 TP53 TP53INP1 TRAF2 TRAF3IP2 TRAK1 TRAP1 TRAPPC1 TRAPPC11 TRAPPC6B TRAPPC8 TRIM22 TRIM23 TRIM24 TRIM28 TRIM3 TRIM33 TRIM52 TRIO TRIP10 TRIP11 TRMT1 TRPT1 TRPV2 TRUB2 TSC1 TSC22D2 TSEN54 TTBK2 TTC13 TTC39B TTI1 TUBA1A TUBB TUBG1 TUFM TUT7 TWF1 TXN2 TXNDC16 TXNRD1 TXNRD2 TYW5 UBA6 UBA7 UBASH3A UBE2D3 UBE2H UBE3A UBE4A UBOX5 UBR1 UBR2 UBR3 UBR5 UBXN2A UBXN2B UBXN7 UCP2 UGCG UGDH UGGT1 UHMK1 UHRF2 UIMC1 ULBP3 UNC45A URGCP URM1 UROD USF3 USP1 USP11 USP15 USP22 USP24 USP34 USP37 USP44 USP45 USP46 USP5 USP8 USPL1 UTP14C UTP4 UTY VARS1 VARS2 VCPIP1 VEGFA VEZF1 VPS11 VPS13B VPS13D VPS35L VPS36 VPS4B VRK2 WAC WAPL WASL WDFY3 WDR20 WDR25 WDR26 WDR37 WDR44 WDR46 WDR54 WDR5B WDR6 WDR74 WDSUB1 WIPI1 WSB1 WTAP WWC2 WWP1 XIAP XPR1 XRCC1 XRCC6 XRN1 XYLT1 YEATS2 YIF1A YOD1 YPEL2 YTHDF3 YY1 ZBED4 ZBP1 ZBTB11 ZBTB18 ZBTB34 ZBTB40 ZBTB41 ZBTB44 ZBTB49 ZBTB9 ZC2HC1A ZC3H13 ZC3H6 ZC3H7A ZC3HAV1 ZCCHC8 ZDHHC17 ZDHHC20 ZDHHC7 ZEB1 ZEB2 ZFAND2B ZFC3H1 ZFP30 ZFP37 ZFR ZFX ZFY ZFYVE16 ZHX3 ZMYM1 ZMYM2 ZMYM5 ZMYND12 ZMYND8 ZNF106 ZNF107 ZNF12 ZNF148 ZNF160 ZNF169 ZNF182 ZNF200 ZNF217 ZNF224 ZNF236 ZNF24 ZNF273 ZNF28 ZNF281 ZNF292 ZNF322 ZNF333 ZNF33A ZNF33B ZNF354A ZNF37A ZNF397 ZNF43 ZNF440 ZNF451 ZNF471 ZNF506 ZNF507 ZNF518A ZNF551 ZNF552 ZNF557 ZNF559 ZNF577 ZNF579 ZNF585A ZNF589 ZNF606 ZNF613 ZNF614 ZNF621 ZNF641 ZNF655 ZNF668 ZNF699 ZNF703 ZNF75D ZNF770 ZNF777 ZNF784 ZNF81 ZNF816 ZNF83 ZNF836 ZNF841 ZRANB1 ZSCAN12 ZSWIM6 ZYG11B ZZEF1

Column: spectrum.01285-24-s0002.xlsx-FigureS13c-HS_SYMBOL_ID
Genes (5): IL15 JAK2 PIK3CB TANK TBK1
